Paper: PMC12286030
Gene lists read by software from the paper's tables and supplementary files (Rummagene). Names were converted to human gene symbols, whatever the organism studied; row order is not kept.

Column: jfmk-10-00281.nxml-Table_1-Gene_Symbol
Genes (18): LIMCH1, LOC102724023, SGCB, ATP5MC1, MRPL41, CMYA5, PALS2, CDK5RAP2, FOXJ3, MDH1, COX7A2, COQ10A, GATD3, VEGFB, YTHDC1, GPD2, ATP5F1B, ATP5F1A
